Source: Rummagene, which extracts columns of genes from supplementary tables. Genes are given as human symbols even where the study used another organism, and not in the table's order.

Genes (76): ACKR4 ADH5 ADRA2C AKAP17A ALDH1B1 ATP5MK ATP5PB BCL2L2-PABPN1 CARTPT CD164 CDC42EP3 CFL2 CHMP5 CNBP COPS9 CPE CSRP2 CTPS1 DPM1 FABP7 FAM50B FBLN5 FIBIN GBP1 GORASP1 HRCT1 HTATSF1 KBTBD7 KCNA3 KCTD9 LAPTM4A LEAP2 LEPROT MAK MFF MORF4L2 MRPL57 MSTN MYL12B NEXN NGRN ORMDL1 PCDHB6 PCYOX1 PET117 PEX39 PGRMC1 PNMA1 PNRC2 POLR2K RANBP6 RNASE4 RNF5 SERBP1 SERF1A SFRP1 SGCB SLC22A3 SLU7 SNRPB2 SNRPE SOST SPARCL1 SRP9 SRSF8 SYNM TCEAL5 TCEAL8 TES TMED4 TMED5 UQCRH VAMP4 ZBTB33 ZNF302 ZNF396
Column: mmc1.docx-2-gene

Paper: PMC13683236
